Paper: PMC9986671 (part 3 of 57)
Source: Rummagene, which extracts columns of genes from supplementary tables. Genes are given as human symbols even where the study used another organism, and not in the table's order.

Column: 41598_2023_30892_MOESM3_ESM.xlsx-GSE5281-Unnamed_37
Caption: infection (Fig. 1a and Supplementary 1). Pathway Analysis of upregulated genes showed AGE-RAGE and p5**3**  Supplementary Information 3
Genes (44): AAAS AGO3 ARF4 ATG5 B3GALNT2 BAZ1A CADM1 CDK17 CTC1 DOLK DUSP1 EIF1 EIF5 ENOPH1 FAM111A GLI3 GRPEL1 HSPA9 HYOU1 JAG1 KAT6A KIAA0319L MAGOHB MRPL16 MRPL27 NPRL3 PLCG1 PRKAG1 PRKAG2 PROSER3 PRPF38A PRPSAP2 RNF216 SEH1L SLBP SNX30 STRIP2 VOPP1 VPS11 VTI1A WDR62 ZBTB7A ZNF26 ZNF34

Column: 41598_2023_30892_MOESM3_ESM.xlsx-GSE5281-Unnamed_38
Caption: infection (Fig. 1a and Supplementary 1). Pathway Analysis of upregulated genes showed AGE-RAGE and p5**3**  Supplementary Information 3
Genes (44): ABCA1 ABTB2 AGO3 ATG5 ATRIP CEP192 COL1A2 COPS7B DLGAP1 DUSP1 EGLN3 EIF1 FARS2 FERMT3 GNS GOT1 GRPEL1 GTF2IRD2 HACE1 HEXIM1 HPS5 IL6ST JOSD1 KIAA0319L KNOP1 NCAPG NCAPH2 NEBL NOLC1 NPLOC4 NR2F1 PLBD2 PROSER3 PRPF38B RPLP0 RPN2 SEC14L1 SFXN5 SLC39A10 SNX13 STRN URI1 VANGL1 ZBTB7A

Column: 41598_2023_30892_MOESM3_ESM.xlsx-GSE5281-Unnamed_39
Caption: infection (Fig. 1a and Supplementary 1). Pathway Analysis of upregulated genes showed AGE-RAGE and p5**3**  Supplementary Information 3
Genes (49): ANAPC10 ATAD2 ATXN7L3B CDK17 CIAO1 CLUL1 COPS7A CREBBP EEA1 EHD4 EIF2AK1 EIF2S2 EIF6 FAM43A FIGNL1 FUCA2 GABARAP GTF2H2C HEXA HEXIM1 JAG1 LARP7 LGMN LYPD6B MED26 MOV10 MRPL48 N4BP1 NMT1 NR2F2 PCMTD2 PIGT PROSER3 PRPF38B SEH1L SELENOI SFXN5 SLC27A2 SPHK2 TBL2 TIPARP TMEM192 TRMT112 UPF3A XPC XRCC5 ZNF260 ZNF34 ZSCAN29

Column: 41598_2023_30892_MOESM3_ESM.xlsx-GSE5281-Unnamed_40
Caption: infection (Fig. 1a and Supplementary 1). Pathway Analysis of upregulated genes showed AGE-RAGE and p5**3**  Supplementary Information 3
Genes (46): ABCA3 ATG7 ATP6V0A1 AVL9 BCL10 BSDC1 CDC42SE1 CHST6 CREBBP DZIP3 GRIN2C HSPH1 IFT140 IRAG1 JUN JUP MBTD1 MRPL12 MRPL27 MRPL45 MTDH MTMR14 MTMR4 MYO6 NEBL NFATC2 NMT1 NR1D1 NR1D2 NXPH1 PHF20L1 PMM2 PRKAG1 PRKDC PSMG1 SFXN5 SNX13 SNX24 STRN TBL3 TIPARP TRIM9 TUBA1C VPS28 ZBTB10 ZNF484

Column: 41598_2023_30892_MOESM3_ESM.xlsx-GSE5281-Unnamed_41
Caption: infection (Fig. 1a and Supplementary 1). Pathway Analysis of upregulated genes showed AGE-RAGE and p5**3**  Supplementary Information 3
Genes (48): AAAS ADAMTS17 ARHGAP1 ATG5 BTBD10 BTG1 CDC42EP3 DZIP3 EDEM1 EXOC6B FERMT1 FHIP2A FIGNL1 GNPTG HEXA HSPH1 ING5 JUP LAS1L MED14 MEX3C MOV10 MRPL24 MRPL28 MRPL39 NDUFV3 PHC1 PMM2 PRKAG1 PRPF38A PRPF38B PYCR1 RNPC3 SFXN1 SFXN5 SHMT2 SKAP2 SLC39A10 SLC39A13 SLC7A6 SNX11 STRN TARBP1 TEX10 THAP10 TNRC18 ZNF34 ZNF395

Column: 41598_2023_30892_MOESM3_ESM.xlsx-GSE5281-Unnamed_42
Caption: infection (Fig. 1a and Supplementary 1). Pathway Analysis of upregulated genes showed AGE-RAGE and p5**3**  Supplementary Information 3
Genes (51): AGO3 CDCA5 CIAO1 CNOT1 COL1A1 CS DTNB DYNC2I1 DZIP3 ECSIT EFCAB7 EIF1 EPS15L1 FUCA2 GLIS3 KCNC3 KLHL24 LYPD6B MAGOHB MAP4 MED13 MED14 MRPL27 MRPL28 MRPL40 NCAPH2 NLRX1 NR2F2 NRBF2 PELI1 PIGP PKIB PRDX2 PRDX5 PRKAG2 PSMG1 SDHAF2 SETD3 SFXN5 SHB SLC7A5 SNUPN SNX11 SNX18 SNX2 SPHK1 SPTBN1 ST13 ZBTB7A ZNF32 ZNF34

Column: 41598_2023_30892_MOESM3_ESM.xlsx-GSE5281-Unnamed_43
Caption: infection (Fig. 1a and Supplementary 1). Pathway Analysis of upregulated genes showed AGE-RAGE and p5**3**  Supplementary Information 3
Genes (46): ACHE ARHGAP1 ATG7 BDH1 BLOC1S6 CNTLN CTC1 DHX33 EIF1 EIF5 ENOPH1 FAM111A FLI1 GOLGB1 JUN LARP7 LDHA MECOM MED14 MED26 MLLT11 MRPL24 MRPL30 MRPL38 MTERF4 MYBPC2 NFATC4 NKRF NMT1 NOLC1 PKIB PMM2 PRPSAP2 PSMG3 PTRH2 SETX SLC39A11 SMAD6 SNX10 SNX12 SNX17 TMEM116 TUBA1C TWF1 VAMP4 ZNF260

Column: 41598_2023_30892_MOESM3_ESM.xlsx-GSE5281-Unnamed_44
Caption: infection (Fig. 1a and Supplementary 1). Pathway Analysis of upregulated genes showed AGE-RAGE and p5**3**  Supplementary Information 3
Genes (42): ADI1 ATRIP CCDC7 CDC42EP4 CDK19 COPS7A DHFR DRC8 DUSP3 EDEM1 EEA1 FBXO32 GPN1 GPRC5C HEY1 HSPH1 HYOU1 ICMT LARP7 LDHA MAD2L1BP MED19 MRPL21 MRPL36 MRPL42 NANOG NMT1 NUP88 PCMTD1 PIK3R1 PPFIBP1 PPP4C PSMG4 SLC39A13 SNX13 SZRD1 TBL3 TNFSF8 TUBA1B VANGL1 ZNF34 ZNF490

Column: 41598_2023_30892_MOESM3_ESM.xlsx-GSE5281-Unnamed_45
Caption: infection (Fig. 1a and Supplementary 1). Pathway Analysis of upregulated genes showed AGE-RAGE and p5**3**  Supplementary Information 3
Genes (47): AAAS ABTB2 ARHGAP5 ATIC ATL1 AVL9 BAZ1A BBIP1 CACUL1 CCDC6 CEP70 CS DUSP1 DZIP3 EIF1 EIF5 ENC1 FANK1 FXYD6 IFT140 LAS1L LPP MED13 NDFIP1 NIPBL NMT1 NPLOC4 NUP155 PAFAH1B1 PHF1 PIGG PRDX4 PRORP RPS21 SELENOI SETX SFXN1 SH3BGRL3 SNX11 SNX13 TRMT112 TRPM7 TUBA1B VPS11 ZNF148 ZNF266 ZNF490

Column: 41598_2023_30892_MOESM3_ESM.xlsx-GSE5281-Unnamed_46
Caption: infection (Fig. 1a and Supplementary 1). Pathway Analysis of upregulated genes showed AGE-RAGE and p5**3**  Supplementary Information 3
Genes (50): ABCB11 AGO3 ARF4 ATIC BTF3 CEP57 CPEB4 EEA1 ENOPH1 ERLIN2 HEXIM1 JAK1 JRKL KIAA0825 KRCC1 LAS1L MAGOHB MLLT11 MRPL30 MRPL40 MTDH MTMR14 NCAPD2 NCAPH2 NEFM NOC4L OSBPL11 PAFAH1B1 PARP12 PI4KA PLK4 PRKAG1 PTK2 RALGDS RIC8B RREB1 SAMD8 SFXN3 SFXN5 SLC39A10 SLC7A5 TBL3 TDP1 TEX10 TMEM53 TUBA1C VANGL1 ZNF32 ZNF34 ZNF57

Column: 41598_2023_30892_MOESM3_ESM.xlsx-GSE5281-Unnamed_47
Caption: infection (Fig. 1a and Supplementary 1). Pathway Analysis of upregulated genes showed AGE-RAGE and p5**3**  Supplementary Information 3
Genes (48): BTF3 C2CD5 CTBS CTC1 ECSIT EIF6 ENOPH1 FAM111A FANK1 FASTK FHIP2A GPN3 GPR26 HEXA HEXIM1 HMOX2 HNRNPD HYOU1 KCNG3 MED13L MRPL21 NFKBIA NHSL1 NMT1 ODC1 OFD1 OGG1 PHF12 PIGU PPFIBP1 PRKAG1 PRPF38B PTPMT1 PTRH2 RTN4 SFXN3 SHB SLC16A10 SLC39A13 SLC7A1 SNX13 SNX33 TDP2 TEAD1 TEX14 TOMM40L ZFAND2A ZNF473

Column: 41598_2023_30892_MOESM3_ESM.xlsx-GSE5281-Unnamed_48
Caption: infection (Fig. 1a and Supplementary 1). Pathway Analysis of upregulated genes showed AGE-RAGE and p5**3**  Supplementary Information 3
Genes (51): AGPS ARHGAP1 ATP6V1C1 BAZ1A BCL6 BLOC1S6 CCDC124 CPEB3 CREBBP DDA1 DNAAF11 DUSP1 DUSP5 EHD3 EIF1 ERLIN2 EXT1 GABRB3 HEXB HYOU1 IRAG1 JAK1 JUN LEO1 LYPLA1 MAGOHB MED12 MRPL32 MRPL57 MRPS15 NMT1 PIGP PKIA PQBP1 PRDX1 PRELID1 PRKAG1 PRPF38B PTRH2 RAB27A RAPGEF3 RASL11B RPLP2 SLC32A1 SPHK2 STX6 SZRD1 TBL3 TDP1 TMEM44 ZFP36L1

Column: 41598_2023_30892_MOESM3_ESM.xlsx-GSE5281-Unnamed_49
Caption: infection (Fig. 1a and Supplementary 1). Pathway Analysis of upregulated genes showed AGE-RAGE and p5**3**  Supplementary Information 3
Genes (45): ADK BHLHE41 BTBD10 CELA1 CTSA DLGAP1 DUSP1 DUSP3 EFCAB6 GFM1 HNRNPL IARS1 LIN37 MECOM MED13 MED19 MED26 MEF2D MRPL21 NAPEPLD NDFIP1 OSBPL11 PAFAH1B3 PARP1 PET117 PM20D2 PRPF38A PSMG1 RICTOR RMI2 RMND1 RPS28 SDHAF1 SFXN3 SFXN5 SLC39A11 SNX13 SOCS3 SPHK1 SSR1 TERT TMEM167B TMEM9B TRUB2 UPF2

Column: 41598_2023_30892_MOESM3_ESM.xlsx-GSE5281-Unnamed_50
Caption: infection (Fig. 1a and Supplementary 1). Pathway Analysis of upregulated genes showed AGE-RAGE and p5**3**  Supplementary Information 3
Genes (52): ACTL6A ARF3 DDA1 DDB1 DUSP1 DUSP4 EGLN3 EZH1 FERMT2 FZD5 GET1 HNRNPL JAK1 JUND JUP LAS1L LDHB LETM2 LGMN LSM14A MCMBP MED17 MESD MOV10 MRPL30 MRPS10 MSRA NIPSNAP2 NMT1 NRBF2 NSUN6 ODC1 OSBPL11 PDCD7 PRPF38A PTRH1 RPS27 SDHAF2 SFXN4 SHB SLC39A13 SNX13 SPDEF SRP54 SYNRG TCTN3 TERF2 TRIAP1 TRUB1 ZNF254 ZNF41 ZSWIM7

Column: 41598_2023_30892_MOESM3_ESM.xlsx-GSE5281-Unnamed_51
Caption: infection (Fig. 1a and Supplementary 1). Pathway Analysis of upregulated genes showed AGE-RAGE and p5**3**  Supplementary Information 3
Genes (48): ANLN CEP57 DDA1 DUSP1 DUSP3 DUSP5 ECSIT EDEM1 EEA1 EHD1 ELL2 ENSA FAM111A HBQ1 JRKL LGMN LRRC1 MED23 MRPL36 MRPL42 MRPL48 MTHFR NCAPH2 NOC4L OGT ORC4 PDCD5 PIGN PRKAG2 PRPF38B PSMG4 PTRH2 SAMD1 SFXN5 SLC16A1 STAT3 STX6 SUMF2 SZRD1 TBL3 TCP11L1 TEX10 TIPARP TSR3 UBE2Q1 UTP25 ZDHHC17 ZNF490

Column: 41598_2023_30892_MOESM3_ESM.xlsx-GSE5281-Unnamed_52
Caption: infection (Fig. 1a and Supplementary 1). Pathway Analysis of upregulated genes showed AGE-RAGE and p5**3**  Supplementary Information 3
Genes (48): ABCA3 ADAMTSL1 ANXA6 ARHGAP5 ATAD2 BBIP1 CS DDB1 DUSP1 ECHS1 EIF2B1 ENOPH1 GLT1D1 GOLIM4 GSTO2 HBP1 HMOX2 LARP7 LRRC49 MBD3 MED14 MED19 MEX3C MRPL43 MRPL44 MRPL45 NFE2L2 ODC1 PAFAH1B1 PIGT PPFIBP1 PRRC2C PSMG1 RPLP0 SAMD4A SDAD1 SETD3 SLC39A11 SLC7A5 SNTG2 ST13 STAG1 TFCP2L1 TIMM10B TMEM43 TYW2 UBL5 ZNF251

Column: 41598_2023_30892_MOESM3_ESM.xlsx-GSE5281-Unnamed_53
Caption: infection (Fig. 1a and Supplementary 1). Pathway Analysis of upregulated genes showed AGE-RAGE and p5**3**  Supplementary Information 3
Genes (48): AARS1 CLTC CPEB3 DCBLD1 EIF1 EIF5 ENOPH1 EXOSC10 GSTO1 ICMT IKBKB ING1 JPH3 LAPTM4B MBD4 MED10 MED19 MED23 MED26 MRPL28 MTERF4 MTMR14 NACC2 NAPEPLD NEDD8-MDP1 NMT1 PA2G4 PARP11 PCMTD1 RAP2B RICTOR RPLP2 SHE SIRT2 SIRT3 SLC39A10 SLC7A1 SLC7A5 SNAP29 SNUPN SNX11 SNX18 SNX29 SPHK2 TRUB1 TSPO ZNF493 ZNF77

Column: 41598_2023_30892_MOESM3_ESM.xlsx-GSE5281-Unnamed_54
Caption: infection (Fig. 1a and Supplementary 1). Pathway Analysis of upregulated genes showed AGE-RAGE and p5**3**  Supplementary Information 3
Genes (52): ARHGAP5 ATAD1 ATAD2 ATF7IP2 AVL9 CALU CCDC47 CENPU DDA1 DUSP5 ELOVL5 ERLIN2 FARSA GET4 GNPTG ID2 KCNH1 LRRC32 MBD3 MLLT11 MRPL23 MRPL37 MRPL44 MRPL51 MYORG NFATC3 NR1D2 PANX1 PHF20L1 PIGL PIGP PKIA RMDN3 RPLP0 RSRC1 SAMD1 SFXN1 SIRT2 SKI STRN TAL1 TCP11L1 TEX10 TMC6 TMEM43 TRUB2 TUBA1B UBR5 YPEL5 ZNF365 ZNF484 ZNF485

Column: 41598_2023_30892_MOESM3_ESM.xlsx-GSE5281-Unnamed_55
Caption: infection (Fig. 1a and Supplementary 1). Pathway Analysis of upregulated genes showed AGE-RAGE and p5**3**  Supplementary Information 3
Genes (49): APEX2 ARHGAP1 ATAD2 CACUL1 CDC42SE2 CPEB4 CRBN CSAD CTLA4 DDX42 DYM ECHS1 EIF5 ERLIN2 FBXW4 GABPA GIPC2 GPN1 LETM2 MAD2L1BP MAGOHB MAPT MBD3 MBD4 MBLAC2 MED10 MED13 MYBPC2 NDUFAF3 PANX1 PDCD6IP PGAM1 PIGL PSMA1 PTGR1 PYGB RMI2 RPLP0 SLC39A13 SNX18 SPHK1 TMEM53 TRMT112 TRUB2 UPF3B YPEL3 YPEL4 ZNF484 ZNF490

Column: 41598_2023_30892_MOESM3_ESM.xlsx-GSE5281-Unnamed_56
Caption: infection (Fig. 1a and Supplementary 1). Pathway Analysis of upregulated genes showed AGE-RAGE and p5**3**  Supplementary Information 3
Genes (49): AARS1 ARF4 ATAD2 ATIC BRAF CAMTA1 CDKN1A CENPF CENPU DBI DDX51 DFFA DGAT2 DUSP3 DZIP3 EEA1 EIF2AK2 ELOVL6 ERGIC1 ETNK1 F3 GOLIM4 GPR19 HNRNPL ID3 LRRC1 MED19 MED23 MRPL24 MRPL34 MRPL51 MTMR14 NEFL NR1D1 PSD PSMG4 RAPGEF3 RMI2 SERPINI1 SLC39A13 TCP11L1 TEAD1 TKT TMEM106C TRAPPC10 TUBA1C UBE2D3 URM1 ZNF77

Column: 41598_2023_30892_MOESM3_ESM.xlsx-GSE5281-Unnamed_57
Caption: infection (Fig. 1a and Supplementary 1). Pathway Analysis of upregulated genes showed AGE-RAGE and p5**3**  Supplementary Information 3
Genes (51): ARF4 BAZ1A BLMH BRCA1 BTG1 CDK13 CDK19 CREBRF DENND1B DLGAP1 DUSP1 DYNLL2 EIF1 ELMOD2 EMP3 ENOPH1 GID4 GPR39 HEY1 HNRNPK HNRNPL ING4 LETM2 MBD4 MRPL37 MRPL42 MRPS28 MYBPC2 PAFAH1B1 PCMTD2 PIAS1 PRKAG1 PTMA PTRH2 RAD23A RET SDHAF2 SETD5 SH3BGRL2 SIRT4 SLMAP SNX29 SPHK2 STK11 STYXL1 TMEM106A TRUB2 UBE2D1 UPF3A ZBED11 ZNF76

Column: 41598_2023_30892_MOESM3_ESM.xlsx-GSE5281-Unnamed_58
Caption: infection (Fig. 1a and Supplementary 1). Pathway Analysis of upregulated genes showed AGE-RAGE and p5**3**  Supplementary Information 3
Genes (50): ACO1 ACTL6A ANXA5 APEX1 ARF1 ARHGAP1 BATF2 DDA1 DSTYK EHD1 EIF5 EPS15L1 ERLIN2 EXOC2 FARSA HAUS5 IFT140 KANK2 LMBR1 MAGED2 MBD6 MED10 MED27 MRPS15 MRPS17 MSH2 NEFM NELFCD PIGG PIGP PKN2 PSMB7 PTGR2 PTRH2 RABIF SAMD8 SESN3 SHKBP1 SLC7A11 SNX21 SPHK2 STX6 TBL3 TMEM53 TSR3 TUBA1C UPF2 WDR47 YY1 ZFHX3

Column: 41598_2023_30892_MOESM3_ESM.xlsx-GSE5281-Unnamed_59
Caption: infection (Fig. 1a and Supplementary 1). Pathway Analysis of upregulated genes showed AGE-RAGE and p5**3**  Supplementary Information 3
Genes (49): ABTB2 APEX1 ATL1 BAZ1B CCDC6 CINP CNIH3 COQ10A DFFA DLGAP3 DRC8 DUSP16 DUSP6 EEA1 GGA1 IKBKE ITPA LETM2 LGR4 LMBR1 MCRS1 MECOM MED19 MRPL39 MTMR10 MYOF NDFIP1 OAT OSBPL11 PIM1 RCOR3 RICTOR RPS27L SDHAF2 SETD2 SETD5 SFXN3 SIRT2 SMS SNX30 SUPV3L1 TAOK3 TBL2 TEX14 TMEFF2 TUBA1B UROD ZNF251 ZNF77

Column: 41598_2023_30892_MOESM3_ESM.xlsx-GSE5281-Unnamed_60
Caption: infection (Fig. 1a and Supplementary 1). Pathway Analysis of upregulated genes showed AGE-RAGE and p5**3**  Supplementary Information 3
Genes (52): AHCTF1 APEX1 ATIC COPZ1 CPEB4 DDA1 DLGAP2 DPYD DUSP3 EZH1 HEY2 HNRNPD KIRREL1 MAGOHB MAP3K5 MBD1 MBD3 MED17 MED27 MLLT11 MMP15 MTMR14 NCAPD2 NFX1 NMT1 ODC1 PAFAH1B2 PAX6 PET117 PGM2L1 PKP4 POFUT1 PSMA5 RBM25 RPS27L SETD3 SH3BGRL3 SLC39A13 SLC7A1 SNX10 TAOK1 TMEM68 TRUB2 TSR1 TUBA1B UBL3 UBL7 WDR48 YBX3 ZFR ZNF451 ZNF57

Column: 41598_2023_30892_MOESM3_ESM.xlsx-GSE5281-Unnamed_61
Caption: infection (Fig. 1a and Supplementary 1). Pathway Analysis of upregulated genes showed AGE-RAGE and p5**3**  Supplementary Information 3
Genes (48): ADCY1 APPL1 BDP1 BNIP3L BTBD10 CDC42EP3 CLTC DDB2 DLGAP2 DUSP1 DUSP4 DUSP6 FBXW4 FERMT3 GGA2 HEY1 HYOU1 JAK3 JOSD1 KLHL25 LRRC41 MBD4 MED10 MRPL40 MRPL52 MRPL57 MRPS14 MRPS23 NCAPD2 PDCD7 PIGT PKN2 PPARA PSMB1 PSMG1 REL RPAIN SHF SLC44A1 SMG8 SNX14 SRSF7 TCP11L2 TMEM53 TOMM40L TRUB2 UNG ZBED11

Column: 41598_2023_30892_MOESM3_ESM.xlsx-GSE5281-Unnamed_62
Caption: infection (Fig. 1a and Supplementary 1). Pathway Analysis of upregulated genes showed AGE-RAGE and p5**3**  Supplementary Information 3
Genes (50): AP2S1 ARF4 ASNS CACUL1 CCDC126 CIAPIN1 CISH CLTC DLGAP4 DUSP4 EHD1 FARSA FBXO28 GPC1 HNRNPC LGR4 LIN37 LRRC47 MBD5 MED27 MRPL44 MRPL55 MRPS11 MYBPC2 NCAPD2 NDC1 NGLY1 PANX1 PAX2 PHF20L1 PIGG PIGK PIGP PIGV PKN3 PRPF40A PSMB4 RABIF SDHAF2 SH3GLB1 SHB SMPD1 SRSF8 SYNCRIP TCP11L2 TEX10 TMEM33 TMEM43 URM1 YPEL5

Column: 41598_2023_30892_MOESM3_ESM.xlsx-GSE5281-Unnamed_63
Caption: infection (Fig. 1a and Supplementary 1). Pathway Analysis of upregulated genes showed AGE-RAGE and p5**3**  Supplementary Information 3
Genes (48): ACTL6B ADK AGPS APPL1 ARF1 ATAD2 BAZ1B CBY1 CCDC124 CD55 CEP57 EBAG9 ENOPH1 GART GGA2 GOLM2 ITPKB KCND3 KMT2C LEO1 LSM4 LYPLAL1 MED13 MESD MRPL50 MTCH1 MTCH2 MYLIP NAPA NSUN2 ODC1 OTUD7B PAK1IP1 PCF11 PKN2 PQBP1 PRKAG1 PTRH1 RABAC1 RMI2 RPLP2 SNX14 TSR3 TUBA1C URM1 ZBTB38 ZNF485 ZNF559-ZNF177

Column: 41598_2023_30892_MOESM3_ESM.xlsx-GSE5281-Unnamed_64
Caption: infection (Fig. 1a and Supplementary 1). Pathway Analysis of upregulated genes showed AGE-RAGE and p5**3**  Supplementary Information 3
Genes (48): ARHGAP1 ARPC1B CENPN CIAPIN1 CLTC DFFA DLD EIF1 ENOPH1 FBH1 FBXO21 FBXO45 FLNA HEXD HNRNPK KCND3 MBD4 MIS18BP1 MRPL36 MTCH2 PAX7 PDCD7 PHF20L1 PMS1 PPARD PRKAG1 PRSS23 PSMB3 PTRH1 RIOK1 RMI2 RPS27L SDHAF1 SERPINB1 SETD5 SIRAL2 SLC39A11 SNAPC5 SNX17 SNX33 SPHK2 TMC6 TMEM33 TSR3 TUBA1C ZNF224 ZNF451 ZNF473

Column: 41598_2023_30892_MOESM3_ESM.xlsx-GSE5281-Unnamed_65
Caption: infection (Fig. 1a and Supplementary 1). Pathway Analysis of upregulated genes showed AGE-RAGE and p5**3**  Supplementary Information 3
Genes (50): ABCC10 ACTL6A ADK ANXA5 APEX1 DUSP1 EIF5 ERGIC2 FBXO11 FBXO22 FBXW7 GSTO2 HEXA IFT140 JAK3 KCNMA1 KHDC1 LRCH1 MDH1 MED14 MED27 MRPL37 MRPL38 MRPL43 MTCH1 MTCH2 NOC4L NSUN2 OAT PCMTD2 PDCD7 PELI1 PEPD PSMA2 SAMD1 SAMD5 SDAD1 SDHAF2 SF3B5 SIN3A SLC39A10 SNAPC3 SNX30 SSR2 STAT2 STX6 SVIL TIMM13 TMEM167A ZNF485

Column: 41598_2023_30892_MOESM3_ESM.xlsx-GSE5281-Unnamed_66
Caption: infection (Fig. 1a and Supplementary 1). Pathway Analysis of upregulated genes showed AGE-RAGE and p5**3**  Supplementary Information 3
Genes (48): ACTL6A AGPS ATAD2 BAZ1B BCL6 BID BRD2 CA11 CASD1 DUSP1 FNTA GSTO1 HSPA14 ING1 LETM2 LIN37 LRRC49 MANEAL MAPKAPK2 MBD5 MDH2 MRPL39 MRPL53 MTCH2 MZT2B NIPBL NOC4L OAT OSBPL11 PAFAH1B1 PDCD6 PELI1 PIGV PLEKHG2 PTRH2 SDAD1 SDF4 SIRT2 SNX11 SNX14 STX3 SYNCRIP TEX10 TMEFF2 TMEM167A VAMP1 WASHC4 ZKSCAN2

Column: 41598_2023_30892_MOESM3_ESM.xlsx-GSE5281-Unnamed_67
Caption: infection (Fig. 1a and Supplementary 1). Pathway Analysis of upregulated genes showed AGE-RAGE and p5**3**  Supplementary Information 3
Genes (51): ACTL6A APEX2 ARMC10 CCDC7 CDC42EP3 CDK12 CRCP DUSP4 ECSIT FBXO22 GOLIM4 GPX4 GSTO1 HEATR5A LETM2 MBD6 MED13 MED17 MED27 MMP16 MRPL37 MRPL46 MRPL57 MTHFSD NOP14 NSUN5 NUDT18 PIGG PLOD3 RNF168 SAMD1 SDHAF1 SIRT4 SLC39A11 SNX14 SNX29 SPHK2 STAT1 SYNPO2 TMEM186 TOMM40L TRMT112 TRUB1 TUBA4A UBL3 UBN1 UTP25 UTRN WDR46 ZNF239 ZSWIM3

Column: 41598_2023_30892_MOESM3_ESM.xlsx-GSE5281-Unnamed_68
Caption: infection (Fig. 1a and Supplementary 1). Pathway Analysis of upregulated genes showed AGE-RAGE and p5**3**  Supplementary Information 3
Genes (51): AGPS APEH ATAD1 BAZ1A BAZ1B BUD31 CCDC6 CDKN2D CENPU CINP CRB1 DDB2 DENND2A DUSP1 DUSP6 DYNLL2 DZIP3 FARS2 FNTA HEY1 LHX2 MAP3K5 MED17 MRPL32 MRPL34 MRPL57 MTX2 NOP16 NRF1 NUDT21 PEPD PIGF POFUT1 PSMA1 PSMA5 PSMC2 RNF139 SIRAL1 SIRT5 SKIC3 SLC16A1 SLC39A10 STYXL1 TMEM167B TRUB2 TUBA1C TUBB2A UBL3 ZNF235 ZNF449 ZSWIM3

Column: 41598_2023_30892_MOESM3_ESM.xlsx-GSE5281-Unnamed_69
Caption: infection (Fig. 1a and Supplementary 1). Pathway Analysis of upregulated genes showed AGE-RAGE and p5**3**  Supplementary Information 3
Genes (52): AIDA BABAM1 CENPU DNTT DRC8 EMC3 FARS2 FBXO36 FBXW4 FOXO3 GPR19 ID2 ING4 KANK1 LMBR1 LRRC7 LYPLA1 MBD3 MBD4 MBD5 MBLAC2 MED23 NCAPD2 NFATC2IP NPAS4 PDCD6 PHF20L1 PIGV PTRH1 RABIF RAD23B RPLP2 SLC29A2 SLC39A10 SLC39A13 SMOC2 SNX29 SPHK2 SPPL3 SZRD1 TMEM177 TMSB4X TOM1 TOMM40L UNG USP9X UTP25 VAMP1 ZNF235 ZNF444 ZNF446 ZNF76

Column: 41598_2023_30892_MOESM3_ESM.xlsx-GSE5281-Unnamed_70
Caption: infection (Fig. 1a and Supplementary 1). Pathway Analysis of upregulated genes showed AGE-RAGE and p5**3**  Supplementary Information 3
Genes (51): ABI1 ACTR8 ADAM23 ARF3 ARF6 ATAD2 BAZ1B CDC42EP3 CEP63 COQ10B DDB1 DRC8 ELOVL6 ERGIC2 EXTL2 FASTK FBXW7 FOXO1 GID4 GNPNAT1 GOLIM4 GPRC5B ING4 KDM4C LETM2 LIN37 MCRS1 MFNG NEK1 NFATC2IP NSUN2 PHF8 PIAS4 PKN2 RRP12 SDHAF2 SGMS1 SNX18 SNX21 SON SPSB2 SYNCRIP TCAIM TMEFF2 TNFRSF1A TNFSF8 TRMT112 TRUB1 URM1 VAMP1 VAMP4

Column: 41598_2023_30892_MOESM3_ESM.xlsx-GSE5281-Unnamed_71
Caption: infection (Fig. 1a and Supplementary 1). Pathway Analysis of upregulated genes showed AGE-RAGE and p5**3**  Supplementary Information 3
Genes (48): ADCY2 AGGF1 AIFM1 APEH BCL2L13 CDKL3 CIAPIN1 EIF1AX EMP3 EPB41L4B ETV6 EXOC2 GATC GNL2 JOSD1 MAP1LC3B MAP3K8 MBD1 NEFL NEK2 NIPBL OSBPL1A PAFAH1B2 PHF8 PPARD PPARG PSMB1 PSMC6 PTGR2 PTRH2 RICTOR RPLP2 RPS27L RRP15 SETD5 SLC39A10 SLC7A6 SLMAP SP4 SRSF4 TAOK1 TCP11L2 TMEM106A TRUB1 TSR3 ZNF451 ZNF473 ZNF77

Column: 41598_2023_30892_MOESM3_ESM.xlsx-GSE5281-Unnamed_72
Caption: infection (Fig. 1a and Supplementary 1). Pathway Analysis of upregulated genes showed AGE-RAGE and p5**3**  Supplementary Information 3
Genes (50): AIFM2 AP3S1 APBA2 APEX1 ATP5IF1 CACUL1 CASD1 CCNT1 CSMD3 DUSP6 DYNLL1 EIF1AX EMB FBXW2 ITGB1 LAPTM4B LIN37 LNP1 MAP3K9 MED23 MTCH1 NCAPD2 NOC4L NSA2 NUDT21 PIGN PPARA PSMA2 PTP4A1 RARS1 SDF4 SDHAF1 SERBP1 SKI SLC29A2 SLC39A13 SNN SP3 SRSF5 TMEM163 TRAPPC10 TRIM5 TRIM8 TRUB1 TTC9C UNG VAMP3 WASHC5 ZNF230 ZNF473

Column: 41598_2023_30892_MOESM3_ESM.xlsx-GSE5281-Unnamed_73
Caption: infection (Fig. 1a and Supplementary 1). Pathway Analysis of upregulated genes showed AGE-RAGE and p5**3**  Supplementary Information 3
Genes (50): AEN ATL1 ATXN1 BAZ1A CENPF CENPU CHURC1-FNTB CSE1L DMTF1 DUSP3 DUSP6 EDN1 EGLN3 ELP4 EXOSC10 FBXO11 FBXO21 HEY2 HTT IL6ST ING4 LYPLAL1 MAP3K7 MTCH2 MTPAP NDUFS7 NOL7 NRP2 NUDT21 PITPNM3 PSMB7 PTPN11 PTRH1 PTRH2 RAPGEF3 RBPMS2 REV3L RNF139 RRP15 SAMD8 SLC7A1 SNX18 SS18 STX7 SZRD1 TMEM33 TSR1 TSR2 UBE2D2 UFD1

Column: 41598_2023_30892_MOESM3_ESM.xlsx-GSE5281-Unnamed_74
Caption: infection (Fig. 1a and Supplementary 1). Pathway Analysis of upregulated genes showed AGE-RAGE and p5**3**  Supplementary Information 3
Genes (50): ATL1 ATN1 ATRNL1 CENPW DUSP1 EIF4EBP1 ERGIC1 ERGIC2 FAM181B FBXW7 FGD4 GATAD2A GGA1 GID4 GTF2H1 LTN1 LYPLA1 MFN1 MRPL48 MSH3 MTF2 NEDD8 NFX1 NOC4L PAFAH1B2 PDCD7 PHF20L1 PIAS4 PKN2 POLRMT PRR14L PSMB3 PTEN PTPRS QSOX2 RIOK1 RSPRY1 SALL1 SEZ6 SLC29A4 SLC39A13 SRCIN1 SRSF6 STAU1 TAOK3 TCP11L1 TRUB2 TSR1 TUBA1C WASHC4

Column: 41598_2023_30892_MOESM3_ESM.xlsx-GSE5281-Unnamed_75
Caption: infection (Fig. 1a and Supplementary 1). Pathway Analysis of upregulated genes showed AGE-RAGE and p5**3**  Supplementary Information 3
Genes (50): AP2B1 ASH2L ATL1 BAZ1B BMPER BNIP3L CEP63 CEP68 CHN2 CRLF3 FBXO22 FBXW2 GLRA1 HRAS LIN37 MALSU1 MBP MDH1 MED14 MEF2D MRPL48 MTFR1 NCAPD2 NCDN NDUFS4 PCYT1B PCYT2 PIAS2 PPWD1 PRMT7 PSMA3 PTAFR RICTOR RRP12 SAMD4A SHKBP1 SIRAL1 SNX17 SPHK2 SQSTM1 SRSF3 TENM4 TM9SF2 TMEM167A TRUB1 TRUB2 TSR3 WDR37 YPEL5 YY1

Column: 41598_2023_30892_MOESM3_ESM.xlsx-GSE5281-Unnamed_76
Caption: infection (Fig. 1a and Supplementary 1). Pathway Analysis of upregulated genes showed AGE-RAGE and p5**3**  Supplementary Information 3
Genes (51): ABCC10 CCNT1 DAB2IP DGAT2 DMTF1 DNAJC8 EGFR ELOVL5 ENOPH1 ETFA EVI5 EXOC5 FBH1 FOSB GTF2H3 IL6ST KPNB1 MBD4 MICALL1 MRPL45 MRPL54 MRPS27 NCAPD2 NCOA4 NCOA7 NIPBL NKTR NOC4L PDCD6 PDCD7 PECR PET117 PIAS1 PMS1 PPARG PRR14L RRP15 SAT1 SDHAF1 SESN2 SESN3 SNX29 SNX30 SRRT SRSF4 SS18 STAT1 TEX10 USP32 ZNF473 ZSWIM7

Column: 41598_2023_30892_MOESM3_ESM.xlsx-GSE5281-Unnamed_77
Caption: infection (Fig. 1a and Supplementary 1). Pathway Analysis of upregulated genes showed AGE-RAGE and p5**3**  Supplementary Information 3
Genes (52): ANGPTL4 CENPU CENPW CHD9 CNPY2 CRBN EBAG9 ETF1 ETFB EXOC7 FBXO16 FBXO28 GABRA2 GLRA3 GNL1 IFT140 KMT2E MDH2 MRPL40 MSH2 MSI2 MTCH1 NCOA2 NEK8 NUDT18 PET117 PIGL PIM1 PRR14L PSMB3 PSMB6 PSMB7 RANBP6 SDAD1 SFTPD SLC27A4 SMG5 SNX22 SNX30 SRSF4 SRSF5 SZRD1 TET2 TKT TMEM167A TRUB2 UTP25 WDR37 YPEL5 YY1 ZC3H10 ZSWIM3

Column: 41598_2023_30892_MOESM3_ESM.xlsx-GSE5281-Unnamed_78
Caption: infection (Fig. 1a and Supplementary 1). Pathway Analysis of upregulated genes showed AGE-RAGE and p5**3**  Supplementary Information 3
Genes (49): ATAD2 BAZ1A BICD1 CCNDBP1 CNPY3 CROT DUSP1 EBAG9 EDRF1 FAM3C FBXO21 FBXO22 IFT140 KHDRBS1 KIR3DL2 KPNA4 LIN37 LSG1 MBD4 MRPL43 MRPL49 MRPS7 MTCH2 NKRF P4HTM PDCD6 PET100 PLCB1 PSMB1 PSMB4 RAD50 RUVBL1 SMIM20 SNX29 SRRT SRSF5 SRSF6 STX6 STX7 SZRD1 TFE3 TMEM120B TRAPPC10 TXNDC9 UNG WDR37 YPEL3 ZNF462 ZNF76

Column: 41598_2023_30892_MOESM3_ESM.xlsx-GSE5281-Unnamed_79
Caption: infection (Fig. 1a and Supplementary 1). Pathway Analysis of upregulated genes showed AGE-RAGE and p5**3**  Supplementary Information 3
Genes (50): AP4M1 ARCN1 ATAD2 CCNT1 CENPU DRC8 ELOVL5 ELOVL6 FBXO11 FBXO22 FBXO28 FBXW2 FRYL GGA1 GGA2 GLOD4 INO80D KMT2C LIMS1 LRRC41 MBD5 MDH1 MEF2D MRPL46 MRPL50 NFATC2IP NKRF NSUN5 PDIA3 PIM3 PLXDC2 PNKP PSMB2 QTGAL RPS15A SGMS1 SLC14A1 SLC25A40 SLC39A13 SNX30 SRSF6 SRSF7 STAT3 TEX10 TMEM165 TMEM9 TXNDC9 UNK URM1 YPEL2

Column: 41598_2023_30892_MOESM3_ESM.xlsx-GSE5281-Unnamed_80
Caption: infection (Fig. 1a and Supplementary 1). Pathway Analysis of upregulated genes showed AGE-RAGE and p5**3**  Supplementary Information 3
Genes (49): ADAM23 AP2S1 ATAD2 BAX BYSL CDKN3 CENPW COPZ1 DDB1 GET1 HK2 IFT140 IPMK KMT2E LRRC41 LTN1 MDH1 MRPL45 MRPL47 MYLIP NEK6 NRF1 NUDT21 PCMTD1 PIM2 PMS1 PRR14L PSMB3 PSMB5 PSMB7 PTAR1 PTRH2 RHOQ RIOK1 SIRAL1 SLC25A40 SLC27A1 SPHK1 SPR SRP72 SRSF7 SSR2 STXBP5L TSR3 TXNDC9 UQCRB ZBTB24 ZBTB44 ZNF76

Column: 41598_2023_30892_MOESM3_ESM.xlsx-GSE5281-Unnamed_81
Caption: infection (Fig. 1a and Supplementary 1). Pathway Analysis of upregulated genes showed AGE-RAGE and p5**3**  Supplementary Information 3
Genes (52): ACAD9 AEN ANGPTL4 AP2S1 BOD1L1 BRD9 CCNDBP1 CDKL5 CEBPB CENPE CREM EEA1 FNTA FOXN3 FOXO3 GID4 GLA HSPA13 IGFBP2 JARID2 KCNB2 KHNYN KMT2C KMT2E LRRC73 MBD6 MRPL44 MSH2 NAB1 NIPA2 NOC4L NPAS4 OFD1 PLOD3 PRSS12 PSMA5 PSMB3 PTER RABAC1 RICTOR SIRT2 STAT1 STAT3 STX6 TCF12 TMEM68 TTLL1 UROD YPEL2 YTHDF2 ZNF77 ZSWIM3

Column: 41598_2023_30892_MOESM3_ESM.xlsx-GSE5281-Unnamed_82
Caption: infection (Fig. 1a and Supplementary 1). Pathway Analysis of upregulated genes showed AGE-RAGE and p5**3**  Supplementary Information 3
Genes (49): AKAP13 ANAPC7 APEH APPL1 ATAD2 BID BOD1L1 BOK CACYBP CCT8 CDC14B CENPE COL22A1 CREM DFFA EMP3 F3 FBXO28 FLNC JOSD1 KMT2D LIFR MBLAC2 P4HTM PLEKHH3 POFUT1 PRP4K PTPRE RPUSD4 SAMD4B SAV1 SDAD1 SLC27A1 SLC7A5 SLMAP SNX17 SRSF3 SRSF6 STAT1 TANK TET2 UBE2E1 UBN1 USP19 YLPM1 ZBED11 ZNF207 ZNF226 ZNF593

Column: 41598_2023_30892_MOESM3_ESM.xlsx-GSE5281-Unnamed_83
Caption: infection (Fig. 1a and Supplementary 1). Pathway Analysis of upregulated genes showed AGE-RAGE and p5**3**  Supplementary Information 3
Genes (46): ATAD2 ATG101 BCAS3 BLCAP BRD9 CDC123 CENPF DDX59 DYNLL1 EXOC8 FBXO22 FBXW2 GCNT2 GID4 GMPS IREB2 LSG1 MED27 MEF2D MRPL48 MTSS1 NCDN NFATC2IP NRF1 PKP4 PLOD3 PTRH2 SAMD4B SERTAD2 SESN3 SLC7A5 SLMAP SPDEF SRSF7 STK24 STX3 TMEM167A TOM1 UAP1 UBE2E1 ZBTB44 ZC3H10 ZNF224 ZNF76 ZNF77 ZNF91

Column: 41598_2023_30892_MOESM3_ESM.xlsx-GSE5281-Unnamed_84
Caption: infection (Fig. 1a and Supplementary 1). Pathway Analysis of upregulated genes showed AGE-RAGE and p5**3**  Supplementary Information 3
Genes (48): CASD1 CCDC6 CDC25C CENPE CENPN CERS6 CUL2 DDB1 ELP5 ETFRF1 EXOSC9 FBXO45 FBXO46 G3BP1 GATAD2B GNL2 KHDRBS1 LRRC41 LTN1 MAP3K8 MBD5 MBD6 MBLAC1 MEF2D MNT MSI2 MTF2 NPAS4 NRF1 PAK4 PLIN2 PRMT8 PRR14L PTAR1 RABAC1 RIC3 RPL15 RUVBL1 SF3B3 SLC25A40 SLC29A2 SP4 SRSF6 SSR4 TARBP1 TOX4 TTLL5 YPEL5

Column: 41598_2023_30892_MOESM3_ESM.xlsx-GSE5281-Unnamed_85
Caption: infection (Fig. 1a and Supplementary 1). Pathway Analysis of upregulated genes showed AGE-RAGE and p5**3**  Supplementary Information 3
Genes (50): ADAM28 AEBP2 APEH ARF6 ARL2 CDC25A CDKN3 CENPU CEP63 CERS6 CIP2A EIF4EBP1 EXOC3L1 FBXW4 G3BP2 GATAD2A GID4 GOLIM4 HSBP1 LIN7C MBD6 MFN1 NCOR2 NFATC2IP NKTR NRF1 OSBP PAIP2 PEX16 PKN2 PSMA5 PTGR2 RINT1 RPL10 RPP14 SLC25A44 SLC9D1 SNX17 SRSF8 STAT3 TSR2 TTLL5 TUBA4A TXNDC9 UFC1 VPS13C WDR37 ZBED11 ZNF224 ZNF414

Column: 41598_2023_30892_MOESM3_ESM.xlsx-GSE5281-Unnamed_86
Caption: infection (Fig. 1a and Supplementary 1). Pathway Analysis of upregulated genes showed AGE-RAGE and p5**3**  Supplementary Information 3
Genes (50): ABLIM2 ACLY ANXA2 AP4S1 APEH APEX1 CEP63 CHP1 CINP CIRSR COP1 CORO1C DMTF1 DUSP6 EIF1AD FABP5 FADS3 G2E3 GZF1 KAT2B KMT2E LYRM1 MBD6 MICU1 MYD88 NPAS4 P2RY14 PDE4D PIAS4 PLOD3 POLR2J PTRH1 RANBP1 RNASET2 RNMT SIRT5 SLC16A1 SLC25A46 SMYD5 SNX17 SNX22 TMEM60 TRHDE TRUB2 TSR1 WWOX YPEL5 ZKSCAN2 ZNF223 ZSWIM3

Column: 41598_2023_30892_MOESM3_ESM.xlsx-GSE5281-Unnamed_87
Caption: infection (Fig. 1a and Supplementary 1). Pathway Analysis of upregulated genes showed AGE-RAGE and p5**3**  Supplementary Information 3
Genes (50): ABI2 ACAP2 ANAPC5 BCAR3 BYSL CIP2A CPAP CSNK1A1 DHPS EEF1E1 EIF1AD ETNK1 FAM204A FBXW4 FBXW7 G0S2 GK GSTT1 IGFBP7 KIFC3 LRRC41 MAP3K8 MCRS1 MSH2 NAE1 NCAPD2 NHERF1 PGAM1 PIGB PIGL PIM2 PSMC2 PTGR2 PTMA PTRH1 RANBP2 RORA RPL11 SLMAP STAT2 TIMMDC1 TMCO1 TMEM120B TTLL5 UGP2 ZFR ZKSCAN5 ZNF222 ZNF446 ZNF451

Column: 41598_2023_30892_MOESM3_ESM.xlsx-GSE5281-Unnamed_88
Caption: infection (Fig. 1a and Supplementary 1). Pathway Analysis of upregulated genes showed AGE-RAGE and p5**3**  Supplementary Information 3
Genes (45): ADAT2 APEX1 CACUL1 CCNT2 DMTF1 DRAM1 EMP1 ETNK1 FBXO11 FILIP1 FLT1 FOXC1 FUS GID4 HNRNPDL MAP3K7 MSI2 MTPAP NEK8 NUDT19 NUDT21 NXPH1 ODC1 PAFAH1B3 PDCD7 PIAS4 PIGG PKN2 PLIN3 PTMA PTRH2 SERBP1 SIRT3 SMS SMYD3 SNRNP200 SPSB3 TCF12 TPK1 TRAPPC10 TRMT10B UAP1 USP9X VPS13A ZNF341

Column: 41598_2023_30892_MOESM3_ESM.xlsx-GSE5281-Unnamed_89
Caption: infection (Fig. 1a and Supplementary 1). Pathway Analysis of upregulated genes showed AGE-RAGE and p5**3**  Supplementary Information 3
Genes (49): APEX2 AVPI1 BNIP3L CCNT1 CDKL3 CIAPIN1 EIF4EBP2 EMP1 ERGIC2 FBXO45 FBXW2 G3BP1 GRAMD1B IL10RB IP6K2 ITGB5 LYRM2 MAP2K1 MCRS1 MDH1 NOC4L NOP14 NPTX2 NUDT21 PAFAH1B1 PIGC RABGAP1 RASL11B RPS27L SERBP1 SHKBP1 SLC25A28 SMYD2 SNX18 SRSF3 SRSF7 STAT3 STX7 STYX TAOK1 TKT TMEM167A TMEM60 TNFRSF1B TSR1 YPEL2 YWHAZ YY1 ZNF449

Column: 41598_2023_30892_MOESM3_ESM.xlsx-GSE5281-Unnamed_90
Caption: infection (Fig. 1a and Supplementary 1). Pathway Analysis of upregulated genes showed AGE-RAGE and p5**3**  Supplementary Information 3
Genes (52): ARL8B ASAH1 ATP11A CCDC6 CELF2 CRLF3 EIF4EBP1 EIF4EBP2 ERGIC1 ETV5 FABP5 FBH1 FBXO28 FBXO36 GOLIM4 GTF2B HHAT MIDEAS MIEF1 MRPL52 MRPL57 MTCH1 MYORG NAPA NCAPD2 NOP16 PIGF SEMA5B SIRAL1 SLC43A3 SMAD1 SMYD5 SNX17 SRSF5 TAOK3 TEX14 TMCO1 TMEM60 TOM1 TRMT1 TSR1 TTLL5 UBE2G2 URM1 UROS USP2 VPS33A WDR27 ZBED11 ZKSCAN2 ZKSCAN5 ZNF879

Column: 41598_2023_30892_MOESM3_ESM.xlsx-GSE5281-Unnamed_91
Caption: infection (Fig. 1a and Supplementary 1). Pathway Analysis of upregulated genes showed AGE-RAGE and p5**3**  Supplementary Information 3
Genes (45): AP4S1 BCLAF1 CASD1 CENPN CNPY3 COP1 CYRIB DLD EEF2 ETFA ETNK1 FRYL GID4 GMPS GOPC GRAMD1A IP6K2 KMT2E LTN1 MIMS1 MRPL48 MTCH2 NAB1 NFATC2IP NOP16 PARD3B PGK1 PIAS1 PSMB3 PTCH1 RFXANK SDAD1 SESN2 SLC20A1 SNX17 SRSF6 TAOK3 TM6SF1 TM9SF4 TMEM59 TRIM59 UROS WDR26 ZBTB20 ZNF451
